Paper: PMC11139989
Gene lists read by software from the paper's tables and supplementary files (Rummagene). Names were converted to human gene symbols, whatever the organism studied; row order is not kept.

Column: 41540_2024_388_MOESM1_ESM.pdf-0-Overlap_genes_among_eQTLs
Genes (7): APBA3 CHAF1A DDX5 GDF15 MRPL4 SDR39U1 USE1

Column: 41540_2024_388_MOESM1_ESM.pdf-1-Unnamed_1
Genes (10): ADA APOLD1 CUL7 FOXJ3 MICB NFE2L1 PTGES SERINC3 SPHK1 TMC6
